Paper: PMC4463583
Source: Rummagene, which extracts columns of genes from supplementary tables. Genes are given as human symbols even where the study used another organism, and not in the table's order.

Column: ijms-16-09152.pdf-0-Unnamed_0
Genes (7): KRTAP9-2, KRT17, KRT14, KRT5, KRT27, KRTAP13-1, KRT25

Column: ijms-16-09152-s001.xlsx-table_S2-Table_S2_Differentially_expressed_genes_in_the_wool_follicle_bulb_during_middle_anagen-catagen_transformation
Caption: Click here for additional data file
Genes (423): ADAT1, ST6GALNAC6, SAC3D1, KMT5B, LRRC28, ISOC1, SMC6, VPS13B, PRRC2C, ABCC5, MYO5C, KTN1, HECTD1, DSG4, LUC7L3, ATAD2B, CHST10, IFT88, TOP2B, POGLUT3, BMP7, RAB37, ANPEP, PSIP1, BLTP1, PAN2, SEMA3D, NHERF1, YTHDC2, S1PR3, CENPF, USP8, PRPF40A, IL17RA, PPP6R3, LEO1, MED13, APC, VPS13C, AMDHD2, CRNKL1, TOPORS, DDX10, LUC7L2, ZC3H11A, MLYCD, VPS13A, ATRX, SFPQ, TMF1, IPO7, PAQR6, CDC5L, ARC, FLVCR2, TMSB10, ATP12A, KHDC4, GTF2H2, NIPBL, NUDT4, LATS1, USP34, VAT1, ATAT1, DMTF1, HSPH1, SLK, INTS4, ERI3, SEC63, LHPP, AASS, TCERG1, SPRY1, PATJ, KRTAP10-11, KCNK6, CUL5, MAPK3, KRTAP9-2, ZBTB1, RBM25, PNISR, BRWD1, CHPF, CEBPZ, COL3A1, VAX2, THOC1, MFN1, S100A11, PCSK7, METTL3, SYNE2, CCN1, CEP350, EIF3A, GLRX, ANKRD12, NUP98, ETNK2, GABRE, PFKL, PADI4, PYCR3, CCPG1, DHX29, ALKBH3, FTH1, UTP20, FOXE1, SRSF5, ZNF292, DNAJC2, SSB, TANK, TRAPPC8, SREK1, MEF2A, ZBTB41, SMCHD1, PPM1K, EIF4G3, KDM7A, TRMT2A, GPR19, NUDT9, ZNF260, USP24, TMEM151A, KRT17, GFPT1, SYTL2, DNAJC21, RFC1, ALKBH4, CABYR, EPM2AIP1, MDN1, ASH1L, MATR3, SDK1, MYNN, THAP2, CALML5, GPRC5C, ROCK2, ZBTB35, BRAF, SMC3, LRPPRC, TUT7, RSF1, CST3, PNN, CDADC1, CSTB, KHNYN, CITED4, MASP2, PPDPF, ARHGAP42, ADRA1B, EIF3F, RNF111, THUMPD1, TAOK1, SBNO1, ITM2C, TRPS1, EIF5B, RBAK, KRTAP13-1, CSTA, TRPM7, TTC3, SACK1A, RBM26, NSF, PARP4, ARID4A, PLXNA2, USP48, SMC4, SETX, FAM199X, RB1CC1, YTHDC1, PLEKHG7, FRMD8, ADSS1, MCCC2, ZNF608, MRPL36, FSCN1, ESF1, ZNF605, RPS6KB2, FSTL3, UBR1, ESCO1, UACA, TMEM209, SMC1A, PPIG, AVPI1, HSPA4L, FMR1, LRRCC1, NEB, CLIP1, CSRP2, H1-10, NIBAN2, FAM53B, NFAT5, ARFGEF2, PPARD, BRD7, CCDC85B, ARGLU1, S100A13, PTGES2, EXPH5, OSBPL5, SLTM, EFHD2, SF3B1, TMEM168, PAXBP1, UBN2, NKTR, SETD2, RANBP2, HSCB, ITSN2, BAK1, TRIP11, CRABP2, BIRC6, RABEP1, PHF3, PPP1R12A, MYO5A, PRPF39, AKAP9, LRIF1, KLHL20, TIA1, UTRN, GAB2, RAB11FIP2, GIGYF2, POLR2A, PIK3R1, SEC24D, BNIP1, CASP8AP2, NOP53, CAPN1, FAM107A, PRR5, RTN2, BPTF, ASCC3, LARP7, HNRNPH1, RLF, RBM12B, EEA1, MSANTD2, ZFPM1, ZBTB43, STK32C, CNTRL, CENPC, ARL5B, RAD50, IWS1, SLC5A3, QSER1, UPF2, PITPNM1, LRRC47, S100A14, SDF2L1, NIN, PRP4K, USP47, HSPA6, BDP1, MIA2, XRN1, BCO2, CKAP5, GCC2, DGKZ, NUCLEOLIN, TMEM127, ANKHD1, SYNGR1, ZNF580, RBM6, SERF2, TPGS1, PHACTR4, GOLGB1, LGALS1, PABPN1, ETNK1, BTAF1, SPNS2, FLOT2, PANX2, SEC24B, STON1, PDS5A, LSMEM1, HSP90B1, DYSF, THOC2, MGST1, CTR9, KRT9, SIVA1, PIKFYVE, HSP90AA1, SCAF11, XDH, MGMT, FAM20A, TOP1, EPRS1, JAK2, KLHL22, TTLL12, RNF43, PRKDC, SSR1, SON, TNFRSF6B, RPS2, PCM1, SUPT20H, KMT2E, HRAS, CD2AP, CSRP1, RAB20, PACS1, HNF4A, SERPINB8, PPIL4, CHD9, MIA3, ZFC3H1, PHLDB2, SRRM3, TET2, KRT19, SLC4A7, MALT1, FBXO11, GAB1, USP9X, OGT, ZNF326, MPHOSPH8, RPTN, CAST, PKIA, MYSM1, MGP, CRCT1, SERP1, PRPF38B, USP16, TPR, ITSN1, GET4, CBS, ROCK1, TNKS2, KIF5B, NOS3, ABHD16B, PHIP, DDX46, TNC, GOLGA4, RSPO1, DEGS2, DDX17, SRSF11, ARHGAP5, MGA, TRIM62, SPARC, AFF4, CHD1, MACF1, PSMG4, CTTNBP2, ZNF638, RNF20, MIER1, KIF21A, ERBIN, SKIC3, PTPN13, BOD1L1, UBR2, REV3L, BAZ2B, ALCAM, ANGPTL2, TMTC2, TASOR2, TAF15, PWWP2A, MAP3K20, BCAS4

Column: ijms-16-09152-s001.xlsx-table_S3-Table_S3_DifferentiallyDifferently_expressed_genes_in_the_wool_follicle_bulb_during_catagen-late_telogen_early_anagen_transformation
Caption: Click here for additional data file
Genes (196): ITSN2, ZNF260, PNISR, THUMPD3, COX7A2, RBM12B, CSPP1, CD2AP, ZNF580, VPS13C, CIRSR, PSPH, PHIP, ELK1, GOLGB1, TCHHL1, TNKS2, TWF1, TPR, CACNB2, ARHGEF28, TCERG1, TBC1D4, MRPL57, APTX, USP8, TMEM88, RB1, TMEM160, CD46, RBM25, DNAJC2, RPTN, COX10, TMEM238, CACHD1, GCC2, ASH1L, SYNE2, CLIP1, SLTM, ANTKMT, ZNF292, MDP1, FAM178B, BDP1, SRSF11, CLDN3, ABCA12, FNDC3A, PARP4, PRPF40A, UPF2, GOLGA4, LDHB, PTPRK, FNDC3B, NEMF, UGDH, STC2, LGR4, RPS21, KIF5B, MYLK, NIPBL, CKAP5, CEP350, PRPF38B, NKTR, KRT77, SLC15A1, BAZ2B, GTF2H2, PCM1, FERMT1, TMEM123, ZNF605, BOD1L1, BCL11A, PSIP1, LMO7, EEA1, PPIG, CAMTA1, SPTBN5, PNN, KIF21A, AASS, LRRCC1, KTN1, CENPF, ANKRD9, SEC62, PPP1R12A, PSAT1, SRPK2, OGT, ROCK1, SLK, ALDH1L2, CALD1, NEB, RRBP1, FADS2, COXFA4L2, ROCK2, FILIP1L, TOPORS, SMC3, ZNF638, SUPT20H, MT4, MPHOSPH8, ARHGAP5, TJP2, USP16, SYTL2, ZC3H11A, TMF1, RSF1, MYSM1, NFAT5, RBM26, DDX46, MIA3, SPINK5, GPR155, LUC7L3, PRRC2C, TEAD1, CPM, LTBP1, IVL, IWS1, JAK2, BAZ1A, REV3L, ADAT1, BPTF, NEXN, TANK, CLDN8, FAT2, RAPGEF2, MAPK8IP1, RAD50, ETNK1, GABPB2, RAB11FIP2, RPL39, EIF5B, CD74, DSC1, GYG1, SETX, RECQL, BRWD1, BBC3, ATRX, SMC4, SEC63, USP34, CENPC, USP9X, ABCA3, SSB, TCHH, KIDINS220, TAOK1, IGFALS, PKD2, SCAF11, LRRC28, SREK1, RFC1, ATXN2, SCEL, ANKRD12, PTPN13, KIF3A, AKAP9, SERP1, DSG2, CHD9, TRIP11, KMT2E, PEA15, TRPM7, ARID4A, UTRN, MT1E, PHF3, HIF1A, EMID1, TOP1, MYH10

Column: ijms-16-09152-s001.xlsx-table_S4-Table_S4_DifferentiallyDifferently_expressed_genes_in_the_wool_follicle_bulb_during_late_telogen_early_anagen-middle_anagen_transformation
Caption: Click here for additional data file
Genes (174): CCL27, SVBP, ST6GALNAC6, RTN2, IL34, FOXL1, LTB4R, GGT6, SLC66A3, RPL10A, CTSH, RPL38, UGDH, SRMS, PALLD, TICRR, RHBDF1, FOXE1, PMP2, MAP2K1, PYGB, EXOSC8, DUOX2, GPX3, CCN5, ZFPM1, CIST1, PYCR1, LYPD5, PADI4, LRWD1, CITED2, CXCR4, TRIM27, S1PR3, SDHAF1, ABCB9, WNK4, LSM2, GYPC, IRX5, DUOXA1, MUC6, TNFRSF1A, SPNS2, PSAT1, SPINK5, SYNDIG1, PLXNA2, SATB1, IZUMO1, CST3, CLDN3, MASP2, OSGIN1, SPINK4, FABP9, HSPA6, HOXB2, LANCL2, RPS21, CHST10, EFHD2, CLDN8, SLC35C1, TSPAN4, REC8, UPK1B, CTF1, STC2, PARP10, SCNN1A, VAX2, SERPING1, AMDHD2, MT1E, ARL4D, NEXN, MAP3K9, PRDX1, GPR155, IVL, WWTR1, PADI1, PHGDH, CALML5, TMPRSS11F, GSN, CSTA, C1QBP, IQSEC1, FAM178B, PCP4, PSPH, LRP4, KRT25, COL14A1, ZNF341, CMAS, DEGS2, S100A11, SIVA1, CTXN1, MANSC1, FXYD6, VLDLR, MYL9, KRT14, RIC1, FAM53B, FSTL3, PACSIN3, KRT27, MYADM, CAPN2, S100A1, KLK10, MYO1B, POM121C, ARHGEF37, CSTB, AJUBA, STARD5, SERPINE1, ALDH1L2, TMEM160, KITLG, FAM20A, PRDX2, ADH6, CRABP2, KHDC4, SMTN, CDSN, LIPK, KASH5, CPQ, TAGLN, ALKBH4, SLC29A4, MINDY4, HS3ST1, KRT5, KRT17, NCK2, LDLR, LTBP3, OSBPL5, VAT1L, PAQR6, FAT2, SELENBP1, HSD17B6, LINGO1, MAPK8IP3, NRP1, TLNRD1, FLVCR2, ADM2, GCK, COXFA4L2, SLC4A1, PCK2, SERPINB2, PVR, TMC7, FXN, CABYR, PRRG1, SPP1, GGACT, CSRP2, PRSS48, SNX24

Column: ijms-16-09152-s001.xlsx-table_S5-Table_S5_Annotated_KRT_and_KRTAP_genes_expressed_in_wool_follicle_bulb_of_sheep
Caption: Click here for additional data file
Genes (52): KRT6C, KRT82, KRT27, KRT222, KRT4, KRT13, KRT33A, KRT71, KRT76, KRT83, KRT78, KRT3, KRT1, KRT40, KRT15, KRT24, KRT86, KRT18, KRT25, KRT17, KRT12, KRT73, KRT38, KRT5, KRT79, KRT9, KRT16, KRT77, KRT8, KRT6B, KRT35, KRT19, KRT2, KRT31, KRT10, KRT84, KRT28, KRT75, KRT72, KRT81, KRT36, KRT7, KRT74, KRT34, KRT26, KRT32, KRT23, KRT14, KRT6A, KRT39, KRT80, KRT85

Column: ijms-16-09152-s001.xlsx-table_S5-Unnamed_6
Caption: Click here for additional data file
Genes (30): KRTAP4-1, KRTAP9-2, KRTAP3-3, KRTDAP, KRTAP7-1, KRTCAP2, KRTAP1-1, KRTAP10-8, KRTAP11-1, KRTAP15-1, KRTAP4-7, KRTAP9-7, KRTAP26-1, KRTAP8-1, KRTAP4-12, KRTAP24-1, KRTCAP3, KRTAP10-7, KRTAP10-2, KRTAP3-1, KRTAP13-1, KRTAP12-2, KRTAP27-1, KRTAP17-1, KRTAP10-12, KRTAP3-2, KRTAP16-1, KRTAP13-3, KRTAP10-11, KRTAP13-2

Column: ijms-16-09152-s001.xlsx-table_S11-Unnamed_3
Caption: Click here for additional data file
Genes (31): TANK, KIDINS220, RFC1, FADS2, LMO7, CIRSR, PSAT1, CACNB2, CD74, OGT, PARP4, GTF2H2, NFAT5, BBC3, TJP2, RAD50, UGDH, ELK1, MYLK, HIF1A, LDHB, SSB, RB1, COX10, ETNK1, PPP1R12A, MYH10, AASS, CD46, TPR, JAK2

Column: ijms-16-09152-s001.xlsx-table_S14-Table_S14_The_regression-associated_genes_in_the_wool_follicle_bulb_of_sheep
Caption: Click here for additional data file
Genes (130): ISOC1, MRPL36, MGMT, STK32C, SDK1, KRT19, H1-10, ALKBH3, ZNF580, KLHL22, SERP1, COL3A1, TMEM127, BMP7, DYSF, S100A14, PAQR6, RTN2, PKIA, PLEKHG7, RAB20, TNFRSF6B, AVPI1, IL17RA, FLOT2, FTH1, ANPEP, PACS1, CSTA, RPS2, SYNGR1, TMEM151A, KRT9, RSPO1, TTLL12, PCSK7, AMDHD2, MLYCD, CBS, SPNS2, SPARC, PLXNA2, KCNK6, LGALS1, S100A11, ETNK2, ABHD16B, LRRC47, NIBAN2, HRAS, CALML5, SAC3D1, ANGPTL2, SEC24D, TNC, KHNYN, CSRP1, PTGES2, TPGS1, RPS6KB2, HSCB, ADSS1, SACK1A, FAM53B, RAB37, EIF3F, PANX2, VAT1, FOXE1, PITPNM1, ST6GALNAC6, S100A13, GET4, CAPN1, CST3, PADI4, BAK1, ITM2C, PFKL, OSBPL5, PRR5, TMSB10, SRRM3, FSCN1, FSTL3, CCDC85B, SERPINB8, PYCR3, SIVA1, CHPF, TRMT2A, SERF2, ZFPM1, ARC, POLR2A, DGKZ, PPDPF, MAPK3, CRCT1, CRABP2, GAB2, HNF4A, CHST10, FLVCR2, BCO2, CSRP2, GPR19, GPRC5C, SDF2L1, ERI3, ADRA1B, PSMG4, NHERF1, ALKBH4, LRRC28, KRT17, MGST1, EFHD2, KRTAP10-11, MGP, CITED4, TRIM62, VAX2, BCAS4, NOP53, PPARD, DEGS2, STON1, CSTB, LHPP

Column: ijms-16-09152-s001.xlsx-table_S15-Table_S15_The_regeneration-associated_genes_in_the_wool_follicle_bulb_of_sheep
Caption: Click here for additional data file
Genes (166): TJP2, STC2, SMC4, SEC62, BCL11A, IGFALS, SYNE2, UPF2, OGT, CKAP5, PHIP, CAMTA1, SUPT20H, TPR, GTF2H2, NEB, ARHGAP5, CACHD1, USP16, TOP1, TRPM7, NFAT5, ZNF638, AASS, DDX46, TAOK1, CSPP1, RB1, KIF21A, LRRCC1, SYTL2, SMC3, SETX, VPS13C, UTRN, TANK, CLDN8, ALDH1L2, CENPF, TNKS2, SPINK5, CD2AP, PRRC2C, ROCK2, SLC15A1, AKAP9, RBM26, NKTR, PNN, PPP1R12A, RAD50, CENPC, NEMF, TCERG1, PNISR, JAK2, BAZ2B, MYSM1, LTBP1, PTPRK, TMEM123, IVL, FAM178B, TMF1, NEXN, SRPK2, EIF5B, USP8, SRSF11, ZNF260, ANKRD12, MPHOSPH8, ZC3H11A, CD46, SEC63, RAPGEF2, PHF3, PSIP1, USP9X, KTN1, LUC7L3, CLDN3, LMO7, ARHGEF28, ITSN2, PRPF40A, TOPORS, SLK, TCHHL1, ZNF605, GOLGB1, ADAT1, RBM25, GOLGA4, BDP1, TCHH, TEAD1, RSF1, LGR4, CACNB2, BBC3, SLTM, RECQL, PSPH, DNAJC2, SCAF11, PTPN13, MYH10, SREK1, ROCK1, GCC2, BPTF, CIRSR, TBC1D4, BOD1L1, TRIP11, PKD2, ARID4A, RRBP1, RAB11FIP2, KIDINS220, REV3L, TMEM88, PSAT1, PRPF38B, SPTBN5, CEP350, IWS1, RFC1, EEA1, ASH1L, CALD1, FILIP1L, KMT2E, ETNK1, RPTN, TWF1, ATXN2, DSC1, NIPBL, SCEL, DSG2, CLIP1, MIA3, FNDC3B, USP34, ZNF292, CPM, UGDH, KIF3A, PCM1, FNDC3A, ATRX, KIF5B, BAZ1A, PPIG, ABCA12, BRWD1, GPR155, GABPB2, RBM12B, HIF1A, CHD9, SSB, THUMPD3, PARP4
